Paper: PMC4674297
Source: Rummagene, which extracts columns of genes from supplementary tables. Genes are given as human symbols even where the study used another organism, and not in the table's order.

Column: v1.xml-Table_1-Single_Variant
Genes (21): ABRAXAS1, ANGPTL4, ANGPTL8, APOC3, CEP15, COL14A1, COL18A1, DSEL, GIN1, GLI1, HIVEP3, LIPC, LIPG, MYCT1, NAV2, PAFAH1B2, PCSK7, PCSK9, RAE1, TOGARAM2, ZPBP2
